Paper: PMC8472046
Gene lists read by software from the paper's tables and supplementary files (Rummagene). Names were converted to human gene symbols, whatever the organism studied; row order is not kept.

Column: cancers-13-04703.nxml--Gene
Caption: every isoform gene in the onset, metastatic spread, relapse, and metabolic deregulation of PCa (**Table 1**)  Characteristics of the ALDH family genes. Cellular localization and notable substrates have been adapted from Kopakka and colleagues [20] and additional sources. Expression values in the TCGA-PRAD dataset are given as fragments per kilobase of transcript per million mapped reads, FPKM (standard deviation). Isoforms with an expression of less than 16 FPKM in 90% of patients were filtered, and FPKM values were confidence interval corrected across all of the patients. 1: affinity for 9-cis-retinal, 2: affinity for all-trans-retinal, N/A: information is not availableALDH1A1ALDH1A2ALDH1A3ALDH1B1ALDH1L1ALDH1L2ALDH2ALDH3A1ALDH3A2ALDH3B1ALDH3B2ALDH4A1ALDH5A1ALDH6A1ALDH7A1ALDH8A1ALDH9A1ALDH16A1ALDH18A1
Genes (19): ALDH16A1, ALDH18A1, ALDH1A1, ALDH1A2, ALDH1A3, ALDH1B1, ALDH1L1, ALDH1L2, ALDH2, ALDH3A1, ALDH3A2, ALDH3B1, ALDH3B2, ALDH4A1, ALDH5A1, ALDH6A1, ALDH7A1, ALDH8A1, ALDH9A1
